Paper: PMC8785480
Gene lists read by software from the paper's tables and supplementary files (Rummagene). Names were converted to human gene symbols, whatever the organism studied; row order is not kept.

Column: 12943_2022_1498_MOESM2_ESM.docx-1-Gene
Caption: Additional file 2: Table S1. Sequences of siRNAs used in this study. Table S2. Primer sequences used in RT-qPCR and PCR analysis
Genes (9): ATG12 ATG7 BECN1 FUS GAPDH KLF5 NBR1 ROBO1 ULK1
